Source: Rummagene, which extracts columns of genes from supplementary tables. Genes are given as human symbols even where the study used another organism, and not in the table's order.

Genes (11): FANCD2 FGD4 EPHA5 FZD3 XKR4 GSTP1 CAMKK1 ADRB2 NDRG1 ABCB1 MAPT
Column: 13058_2022_1560_MOESM1_ESM.docx-0-Supplementary_Table_1_List_of_the_SNPs_analysed
Caption: Genotyping assays (Thermo Fisher Scientific, USA) specific for each gene of interest. Additional file **1**  Additional file 1. Table S1. List of the SNPs analysed. Table S2. Other uncommon Adverse Events–maximum grade. Table S3. QOL scores – change from baseline to third cycle. Table S4. QOL scores – change from baseline to end of treatment. Table S5. Frequency of variants of all the 15 SNPs and the prevalence of each polymorphism was compared with the expected prevalence in Europe. Table S6. Number of eribulin cycles based on previous neurotoxicity

Paper: PMC9615373
